Source: Rummagene, which extracts columns of genes from supplementary tables. Genes are given as human symbols even where the study used another organism, and not in the table's order.

Genes (8): CDKN2A, MGMT, TP53, TWIST1, SOX17, SFRP1, ZNF569, APC
Column: v1.xml-TABLE_1-Gene

Paper: PMC13528275
